Paper: PMC12705741
Source: Rummagene, which extracts columns of genes from supplementary tables. Genes are given as human symbols even where the study used another organism, and not in the table's order.

Column: 296_2025_Article_6030.nxml-Table_5-Formulationcode; 296_2025_Article_6030.nxml-Table_6-Formulation; 296_2025_Article_6030.nxml-Table_8-Formulation_Code
Genes (5): ATP5PF, F2, F3, F5, F7
